Paper: PMC8928350
Source: Rummagene, which extracts columns of genes from supplementary tables. Genes are given as human symbols even where the study used another organism, and not in the table's order.

Column: sj-xlsx-1-tam-10.1177_17588359221083050.xlsx-Supplement_table_1-Gene
Caption: sj-xlsx-1-tam-10.1177_17588359221083050 – Supplemental material for Platinum-based chemotherapy for pancreatic cancer: impact of mutations in the homologous recombination repair and Fanconi anemia genes  Click here for additional data file
Genes (22): NBN RINT1 CHEK2 ATM FANCL CHEK1 ATR FANCM ABRAXAS1 BRCA2 RBBP8 MRE11 RAD54B BLM FANCC FANCI BRIP1 BRCA1 CDKN2A BARD1 PALB2 SLX4
